Paper: PMC8884901
Source: Rummagene, which extracts columns of genes from supplementary tables. Genes are given as human symbols even where the study used another organism, and not in the table's order.

Column: jci-132-152394-s212.xlsx-Supplementary_Table_2-Unnamed_1
Caption: Supplemental table 2
Genes (1847): AARS1, AATF, ABCD3, ABCF1, ABCF2, ABHD14B, ABI1, ABI2, ABLIM1, ABT1, ACIN1, ACLY, ACO2, ACP1, ACTBL2, ACTC1, ACTG1, ACTN1, ACTN2, ACTN4, ACTR2, ACTR3, ADAMTS1, ADAR, ADD1, ADD3, AFAP1, AFDN, AFF4, AGAP1, AGO2, AGO3, AGRN, AGTPBP1, AGTRAP, AHCYL2, AHDC1, AHNAK, AHSA1, AIF1L, AIFM1, AIMP1, AIMP2, AK2, AKAP17A, AKAP8, AKAP8L, ALDH18A1, ALDH1B1, ALDOA, ALKBH5, ALPL, ALYREF, AMOT, ANAPC10, ANK3, ANKHD1, ANKRD17, ANKZF1, ANLN, ANP32A, ANP32B, ANP32E, ANXA2, ANXA5, ANXA6, AP2A1, AP2A2, AP2B1, AP2M1, AP3D1, AP3S1, APBA2, APC, APEX1, APOBEC3C, AQR, ARF1, ARF6, ARFGAP1, ARHGAP19, ARHGAP21, ARHGAP23, ARHGAP39, ARHGDIA, ARHGEF11, ARHGEF2, ARL6IP4, ARMCX3, ARPC1A, ARPC1B, ARPC2, ARPC3, ARPC4, ARPC5, ARPC5L, ASCC3, ASNS, ASPH, ATIC, ATP1A1, ATP2A2, ATP2A3, ATP2C1, ATP5F1A, ATP5F1B, ATP5F1C, ATP5MF-PTCD1, ATP6AP1, ATP6V0A1, ATP6V0A2, ATP6V0D1, ATP6V0D2, ATP6V1A, ATP6V1B2, ATP6V1D, ATP6V1E1, ATP6V1G1, ATXN2, ATXN2L, AURKA, B3GAT3, BAG2, BAG4, BAIAP2, BAIAP2L1, BANF1, BASP1, BAZ1A, BCAP31, BCAS2, BCCIP, BCLAF1, BCR, BET1, BLM, BLTP2, BLTP3A, BMI1, BMS1, BOLA2, BOP1, BRIX1, BRPF1, BSG, BTN2A1, BUB3, BYSL, C11orf58, C11orf98, C12orf57, C1QBP, C1orf35, C1orf52, C8orf33, CA2, CAAP1, CACNA2D1, CACTIN, CACYBP, CAD, CADM1, CALCOCO1, CALCOCO2, CALD1, CALM3, CALR, CALU, CAMK2D, CAMSAP1, CAND1, CANX, CAPRIN1, CAPZA1, CAPZA2, CAPZB, CASC3, CASK, CAV1, CAVIN1, CBX3, CBX4, CBX8, CCAR2, CCDC12, CCDC137, CCDC47, CCDC80, CCDC88A, CCNK, CCNL1, CCNT1, CCNY, CCNYL1, CCT2, CCT3, CCT4, CCT5, CCT6A, CCT6B, CCT7, CCT8, CD109, CD2BP2, CD47, CD81, CDC37, CDC40, CDC42, CDC42BPA, CDC42BPB, CDC42EP1, CDC5L, CDC7, CDC73, CDH2, CDK1, CDK11A, CDK2, CDK4, CDK5, CDK5RAP1, CDKN2A, CEBPZ, CEP170, CEP55, CEP63, CEPT1, CETN2, CFAP20, CFDP1, CFL1, CFL2, CGN, CHD1, CHD4, CHERP, CHLSN, CHMP4B, CHTOP, CIRBP, CISD1, CIT, CKAP2, CKAP4, CKAP5, CKB, CLASP1, CLASP2, CLK2, CLK3, CLNS1A, CLTC, CMAS, CMSS1, CNBP, CNN2, CNN3, CNOT12, CNP, CNTN1, COBL, COIL, COL18A1, COPB1, COPG2, CORO1B, CORO1C, CORO2A, CPAP, CPSF1, CPSF2, CPSF3, CPSF4, CPSF6, CPSF7, CRACD, CRKL, CRNKL1, CS, CSDE1, CSE1L, CSNK1A1, CSNK1D, CSNK1G1, CSNK1G3, CSNK2A1, CSNK2A2, CSNK2B, CSRP2, CSTB, CTCF, CTNNA1, CTNNA2, CTNNB1, CTNND1, CTPS1, CTR9, CTSB, CTSD, CTTN, CUTA, CUX1, CXADR, CYB5R3, CYFIP1, CYTH1, DAAM1, DAPK3, DARS1, DARS2, DAZAP1, DBI, DBN1, DBNL, DCAF16, DCAF7, DCD, DCLRE1A, DCTN2, DCTPP1, DDB1, DDOST, DDRGK1, DDX1, DDX10, DDX17, DDX18, DDX21, DDX23, DDX24, DDX27, DDX31, DDX39A, DDX39B, DDX3X, DDX41, DDX46, DDX47, DDX49, DDX5, DDX50, DDX52, DDX54, DDX55, DDX56, DDX6, DENR, DEPDC1B, DFFA, DGCR8, DHCR7, DHRS7B, DHX15, DHX30, DHX33, DHX36, DHX37, DHX40, DHX57, DHX8, DHX9, DIDO1, DIMT1, DIPK2A, DIS3, DKC1, DLD, DLG1, DLST, DNAH3, DNAJA1, DNAJA3, DNAJC9, DNTTIP1, DNTTIP2, DOCK7, DPF2, DRG1, DROSHA, DSC2, DSG2, DSP, DST, DUOXA1, DUSP3, DYNC1H1, DYNLL1, DYRK1A, EBNA1BP2, ECT2, EDC4, EEF1A1, EEF1B2, EEF1D, EEF1G, EEF2, EEPD1, EFCAB7, EFHD1, EFHD2, EFR3A, EFTUD2, EGLN1, EIF1AX, EIF2A, EIF2AK2, EIF2S1, EIF2S2, EIF2S3, EIF3A, EIF3B, EIF3D, EIF3E, EIF3G, EIF3I, EIF3L, EIF4A1, EIF4A3, EIF4B, EIF4E, EIF4G1, EIF4G3, EIF5A, EIF5B, EIF6, ELAVL1, ELL, ELOA, ELOB, ELOC, ELOVL5, EMC1, EMC2, EMC3, EMD, EMG1, ENAH, ENO1, ENTR1, EPB41, EPB41L2, EPB41L3, EPB41L4B, EPB41L5, EPHA2, EPRS1, ERBIN, ERC1, ERCC1, ERCC2, ERCC4, ERGIC3, ERH, ERLIN1, ERLIN2, ERO1A, ERP29, ERVK3-1, ESCO2, ESF1, ESYT1, ETF1, EWSR1, EXOC1, EXOC4, EXOSC1, EXOSC10, EXOSC2, EXOSC4, EXOSC5, EXOSC6, EXOSC7, EXOSC8, EXOSC9, EYA4, EZH1, EZH2, EZR, FAF2, FAM120A, FAM120B, FAM168A, FAM168B, FAM171A2, FAM193A, FAM193B, FAM50A, FAM89A, FARP1, FARP2, FARS2, FARSA, FARSB, FASN, FAU, FBL, FBXO11, FBXO5, FEN1, FGB, FGG, FHL1, FHL3, FIBP, FIG4, FIP1L1, FLAD1, FLII, FLNA, FLNB, FLNC, FLOT1, FLOT2, FMNL2, FMNL3, FMR1, FN3KRP, FNBP4, FOXC1, FOXK1, FRS2, FTSJ1, FTSJ3, FUBP1, FUBP3, FUS, FUT8, FXR1, FXR2, FYN, G3BP1, G3BP2, GALNT2, GANAB, GAP43, GAPDH, GAR1, GARS1, GART, GAS2L3, GBA3, GEMIN2, GEMIN4, GEMIN5, GGNBP2, GIGYF2, GJA1, GJC1, GLG1, GLIPR2, GLO1, GLUD2, GLYR1, GMPS, GNA11, GNA13, GNAI1, GNAI2, GNAI3, GNAO1, GNAQ, GNAS, GNAZ, GNB1, GNB2, GNB4, GNG10, GNG12, GNG7, GNL2, GNL3, GNL3L, GOLGA2, GOLGA7, GOLIM4, GORASP1, GORASP2, GOSR2, GOT2, GPATCH2, GPATCH4, GPBP1, GPBP1L1, GPC1, GPC4, GPHRB, GPRASP2, GPRIN1, GRB2, GRID2IP, GRK6, GRSF1, GRWD1, GSK3B, GSTM2, GSTP1, GTF2E2, GTF2H5, GTF2I, GTF3C1, GTF3C3, GTF3C4, GTF3C5, GTPBP1, GTPBP4, GTSE1, GYG1, GYS1, H1-0, H1-10, H1-2, H1-3, H1-4, H2AC14, H2AC6, H2AX, H2AZ2, H2BC13, H2BC26, H3-3B, H3-7, H4C1, HACD3, HADHA, HADHB, HASPIN, HAT1, HBS1L, HCFC1, HDAC1, HDGF, HDGFL2, HDLBP, HECA, HELQ, HELZ, HERC5, HINT1, HIP1, HJURP, HLA-A, HLA-B, HLA-C, HLTF, HM13, HMG20A, HMGB2, HMMR, HNRNPA0, HNRNPA1, HNRNPA2B1, HNRNPA3, HNRNPAB, HNRNPC, HNRNPD, HNRNPDL, HNRNPF, HNRNPH1, HNRNPH2, HNRNPH3, HNRNPK, HNRNPL, HNRNPLL, HNRNPM, HNRNPR, HNRNPU, HNRNPUL1, HOXB6, HOXB9, HOXC4, HP, HP1BP3, HS2ST1, HSD17B10, HSD17B12, HSP90AA1, HSP90AB1, HSP90B1, HSPA1B, HSPA4, HSPA4L, HSPA5, HSPA6, HSPA8, HSPA9, HSPB1, HSPD1, HSPE1, HTATSF1, HYOU1, IARS1, ICE1, IDH3B, IER3IP1, IGF2BP1, IGF2BP2, IGF2BP3, IHO1, IK, IL33R, ILF2, ILF3, ILK, IMP3, IMPDH2, INA, ING4, INTS13, INTS14, IPO9, IQGAP1, IQSEC1, IRAK1, IRS4, ISG20L2, IST1, ISY1, ITCH, ITPR1, ITPR2, ITPR3, ITPRID2, IWS1, JADE3, JUN, JUNB, JUP, KARS1, KAT7, KCTD12, KCTD5, KDELR1, KDM6B, KGD4, KHDRBS1, KHDRBS3, KHSRP, KIAA1217, KIAA1671, KIDINS220, KIF14, KIF22, KIF23, KIF2A, KIF2C, KIF5C, KIF7, KIFC1, KIN, KLHL7, KLK14, KNOP1, KPNA2, KPNA5, KPNB1, KRAS, KRI1, KRR1, KRT1, KRT18, KTN1, LACTB, LAMC1, LAMTOR1, LAMTOR2, LAMTOR3, LAMTOR4, LAMTOR5, LANCL2, LARP1, LARP1B, LARP4, LARP4B, LARP7, LARS1, LASP1, LBR, LDHA, LDHB, LDLR, LEMD3, LEO1, LGALS1, LIG3, LIMA1, LIMD2, LIN28B, LIN7C, LLGL1, LLPH, LMAN1, LMNA, LMO7, LOC102724159, LOX, LRCH2, LRCH3, LRPPRC, LRRC1, LRRC10B, LRRC47, LRRC59, LRRFIP2, LRWD1, LSG1, LSM1, LSM12, LSM14A, LSM14B, LSM2, LSM3, LSM4, LSM5, LSM6, LSM7, LSM8, LSR, LTV1, LUC7L, LUC7L2, LUC7L3, LUZP1, LYAR, LYN, LZTS2, LZTS3, MACF1, MACROH2A1, MAGOH, MAP1B, MAP4, MAP4K3, MAP4K4, MAP7D2, MAP7D3, MAPK1, MAPK1IP1L, MAPRE1, MARCKSL1, MARK2, MARS1, MAT2A, MATR3, MAX, MAZ, MBNL1, MCM10, MCM2, MCM3, MCM4, MCM5, MCM7, MCRIP1, MCRIP2, MCTS1, MDH1, MDH2, MEAF6, MEAK7, MELTF, MEPCE, METTL13, MEX3A, MFAP1, MFGE8, MGST2, MID1, MIDEAS, MIF, MKI67, MLEC, MMGT1, MOGS, MORF4L2, MOV10, MOXD1, MPG, MPHOSPH10, MPHOSPH8, MPP1, MPP7, MPRIP, MPZL1, MRM3, MRNIP, MRPL11, MRPL12, MRPL14, MRPL21, MRPL23, MRPL4, MRPL40, MRPL41, MRPL43, MRPL44, MRPL47, MRPL48, MRPL49, MRPL50, MRPL55, MRPS11, MRPS14, MRPS16, MRPS17, MRPS22, MRPS23, MRPS25, MRPS26, MRPS27, MRPS28, MRPS34, MRTO4, MSH2, MSI1, MSI2, MTDH, MTHFD1, MTPAP, MTREX, MUS81, MYADM, MYBBP1A, MYCBP, MYCBP2, MYH10, MYH14, MYH9, MYL1, MYL12A, MYL6, MYL6B, MYO18A, MYO1B, MYO1C, MYO1D, MYO5A, MYO5B, MYO5C, MYO6, N4BP2L2, NACA, NACC1, NAF1, NAP1L1, NAP1L4, NAT10, NBPF26, NCAM1, NCAPD3, NCBP1, NCBP2, NCKAP1, NCSTN, NDEL1, NDFIP1, NDNF, NDRG1, NEDD4L, NEFL, NEFM, NELFE, NEO1, NES, NEXN, NFATC2IP, NFIB, NFIC, NFX1, NGDN, NHERF2, NHP2, NHSL3, NIFK, NIPSNAP2, NKAP, NKRF, NKTR, NKX2-5, NMD3, NME1-NME2, NOAZFP, NOB1, NOC2L, NOC3L, NOC4L, NOL10, NOL11, NOL6, NOL8, NOLC1, NOM1, NONO, NOP14, NOP16, NOP2, NOP53, NOP56, NOP58, NPC1, NPM1, NPM3, NSD1, NSF, NSMCE3, NSRP1, NSUN2, NSUN5, NT5DC2, NTHL1, NTPCR, NUCLEOLIN, NUDT16L1, NUDT21, NUFIP2, NUMB, NUP155, NUP205, NUP98, NUSAP1, NUTF2, NVL, NXF1, OAT, OBSL1, OCLN, OGDH, OGT, OLA1, ORC2, ORC3, OSBPL8, OSTC, OTUD4, OTX1, P4HA1, P4HB, PA2G4, PABPC1, PABPC4, PABPN1, PACSIN3, PAF1, PAG1, PAICS, PAIP2, PAK4, PALM, PALM2AKAP2, PALS1, PARK7, PARP1, PATL1, PATZ1, PAWR, PAXBP1, PCBP1, PCBP2, PCDH10, PCDH7, PCF11, PCID2, PCMT1, PCNA, PDCD10, PDCD11, PDCD2L, PDCD5, PDCD6, PDCD6IP, PDHB, PDIA3, PDIA6, PDLIM1, PDLIM5, PDLIM7, PDZD11, PEF1, PELO, PELP1, PES1, PFDN6, PFN1, PFN2, PGAM1, PGAM5, PGD, PGK1, PGRMC1, PHAX, PHB1, PHC2, PHF3, PHF6, PHF8, PHGDH, PHLDB2, PHRF1, PI4KA, PICALM, PIGG, PIK3R1, PIK3R2, PIP5K1A, PITHD1, PITX1, PITX2, PKM, PKN2, PKP2, PKP4, PLCD3, PLEC, PLEKHA5, PLEKHG3, PLK1, PLOD2, PLRG1, PLS3, PNKP, PNN, POLD3, POLDIP2, POLDIP3, POLR1C, POLR2A, POLR2E, POLR2I, POP1, PPA1, PPAN, PPFIA1, PPFIBP1, PPHLN1, PPIA, PPIE, PPIL1, PPIL2, PPIL3, PPIL4, PPM1G, PPP1CA, PPP1CB, PPP1CC, PPP1R10, PPP1R12A, PPP1R12B, PPP1R12C, PPP1R18, PPP1R7, PPP1R9A, PPP1R9B, PPP2CA, PPP2R1A, PPP2R2A, PRADC1, PRC1, PRCC, PRDX1, PRDX2, PRDX3, PRDX4, PRDX6, PRKAR2A, PRKDC, PRKRA, PRMT1, PRMT5, PRP4K, PRPF19, PRPF3, PRPF31, PRPF38B, PRPF4, PRPF40A, PRPF6, PRPF8, PRPH, PRPS1, PRPSAP2, PRR3, PRRC2A, PRRC2B, PRRC2C, PSIP1, PSMA2, PSMA6, PSMB1, PSMB6, PSMC1, PSMC3, PSMC6, PSMD12, PSMD2, PSMD3, PSMD8, PSME3, PSME3IP1, PSPC1, PTBP1, PTCD3, PTGES3, PTPMT1, PTPN1, PTPN11, PTPN13, PTPRG, PTPRK, PTX3, PUF60, PUM1, PURA, PURB, PWP1, PYCR1, PYGL, PYM1, QARS1, QKI, QPCTL, R3HDM1, RAB11FIP5, RAB1A, RAB35, RAB5C, RAB6B, RAB7A, RAB8A, RABL3, RAC1, RACGAP1, RACK1, RAD50, RAE1, RAI1, RAI14, RALA, RALB, RAMACL, RAN, RANBP1, RAP1A, RAP1B, RAP2B, RAP2C, RARS1, RBBP4, RBBP6, RBBP7, RBFOX2, RBM10, RBM12B, RBM14, RBM15, RBM17, RBM22, RBM25, RBM26, RBM27, RBM3, RBM33, RBM39, RBM4, RBM42, RBM4B, RBM5, RBM6, RBM8A, RBMS1, RBMX, RBMXL1, RBPMS, RBPMS2, RBX1, RC3H1, RC3H2, RCC2, RCL1, RCN1, RCN2, RECQL4, REPIN1, RER1, RFC1, RFC2, RFC3, RFC4, RFC5, RFLNB, RFTN1, RFX7, RGS19, RHBDD2, RHOB, RHOG, RHOQ, RIMBP2, RING1, RIOK2, RIOX2, RMND5A, RNF113A, RNF114, RNF138, RNF2, RNF220, RNH1, RNMT, RNPS1, RO60, RP2, RPA1, RPA2, RPA3, RPF2, RPL10, RPL10A, RPL11, RPL12, RPL13, RPL13A, RPL14, RPL15, RPL17, RPL18, RPL18A, RPL19, RPL21, RPL22, RPL23, RPL23A, RPL24, RPL26, RPL27, RPL27A, RPL28, RPL29, RPL3, RPL30, RPL31, RPL32, RPL34, RPL35, RPL35A, RPL36, RPL37A, RPL38, RPL4, RPL5, RPL6, RPL7, RPL7A, RPL7L1, RPL8, RPL9, RPLP0, RPLP1, RPLP2, RPN1, RPN2, RPP25L, RPP30, RPS10, RPS11, RPS12, RPS13, RPS14, RPS15, RPS15A, RPS16, RPS17, RPS18, RPS19, RPS2, RPS20, RPS21, RPS23, RPS24, RPS25, RPS26, RPS27, RPS27A, RPS27L, RPS28, RPS3, RPS3A, RPS4X, RPS5, RPS6, RPS7, RPS8, RPS9, RPSA, RPUSD3, RRAS, RRAS2, RRBP1, RRP1, RRP12, RRP15, RRP1B, RSBN1, RSBN1L, RSL1D1, RSPRY1, RSRC2, RSU1, RTCA, RTCB, RTF1, RTRAF, RUVBL1, RUVBL2, RWDD4, SACK1D, SACK1G, SAFB, SAMD4B, SARS1, SARS2, SART1, SART3, SCAF1, SCAF4, SCAMP3, SCD, SCFD1, SCOC, SCRIB, SCYL1, SDCBP, SDF4, SDHA, SEC13, SEC16A, SEC22A, SEC22B, SEC23A, SEC23B, SEC24A, SEC24B, SEC24C, SEC61B, SEC61G, SECISBP2, SELENOI, SEPTIN2, SEPTIN7, SERBP1, SERPINH1, SETD2, SF1, SF3A1, SF3A2, SF3A3, SF3B1, SF3B2, SF3B3, SF3B4, SF3B5, SF3B6, SFPQ, SFSWAP, SGPL1, SH3BGRL2, SH3BGRL3, SH3GL1, SHPRH, SIPA1, SIPA1L1, SIPA1L3, SIX1, SKI, SKIC8, SKP1, SLAIN1, SLBP, SLC16A1, SLC1A5, SLC25A5, SLC25A6, SLC2A1, SLC30A5, SLC30A6, SLC30A7, SLC35E1, SLC38A2, SLC3A2, SLC75A1, SLC7A1, SLC7A6OS, SLIRP, SLIT2, SLU7, SLX4, SLX9, SMAD2, SMAD3, SMARCA5, SMARCC1, SMC1A, SMC2, SMC3, SMC4, SMC6, SMCHD1, SMG6, SMN1, SMPDL3B, SMU1, SMURF2, SNAP23, SND1, SNRNP200, SNRNP35, SNRNP70, SNRPA, SNRPA1, SNRPB2, SNRPC, SNRPD1, SNRPD2, SNRPD3, SNRPE, SNRPF, SNRPN, SNTB2, SNU13, SNW1, SNX18, SNX33, SNX9, SOAT1, SON, SORBS3, SOX4, SPATS2, SPATS2L, SPECC1, SPECC1L, SPEN, SPICE1, SPOP, SPTAN1, SPTBN1, SPTBN2, SQSTM1, SRBD1, SREK1, SRGAP2, SRP14, SRP68, SRP9, SRPK1, SRPK2, SRPRB, SRRM1, SRRM2, SRRT, SRSF1, SRSF10, SRSF11, SRSF2, SRSF3, SRSF4, SRSF5, SRSF6, SRSF7, SRSF9, SSB, SSBP1, SSH1, SSR1, SSR3, SSR4, SSRP1, ST13, STAU1, STAU2, STEEP1, STIP1, STK25, STOM, STRAP, STRBP, STT3A, STX12, STX3, STX5, STXBP3, STXBP4, SUGP2, SUPT16H, SUPT3H, SUPT4H1, SUPT5H, SURF4, SURF6, SVIL, SYNCRIP, SYNE1, SYNJ2BP, SYTL4, TAB1, TADA2B, TAF1, TAF15, TAF9, TAGLN2, TALDO1, TANC2, TAOK1, TAOK2, TARDBP, TASOR, TBC1D10B, TBC1D24, TBCA, TBK1, TBL2, TBL3, TCF25, TCOF1, TCP1, TDRD3, TECR, TEFM, TENT4A, TFAM, TFAP2A, TFB1M, TFCP2, TFG, TFIP11, TFRC, THAP11, THOC3, THOC6, THRAP3, TIAL1, TIMM50, TJP1, TJP2, TK1, TKT, TLN1, TM9SF3, TMA16, TMCO1, TMED1, TMED10, TMED2, TMED4, TMED5, TMED7, TMED9, TMEM109, TMEM165, TMEM205, TMEM237, TMEM263, TMEM43, TMOD1, TMOD2, TMOD3, TMPO, TNIP1, TNRC6A, TNRC6B, TOE1, TOM1, TOM1L2, TOP1, TOP2A, TOP2B, TOP3A, TOP3B, TOPBP1, TP53, TPI1, TPM1, TPM3, TPM4, TPP2, TPX2, TRA2A, TRA2B, TRAP1, TRIM21, TRIM25, TRIM26, TRIM28, TRIM41, TRIM56, TRIM9, TRIOBP, TRIP11, TRIP12, TRIP4, TRIP6, TRMT112, TRMT1L, TRMT2A, TRMT61A, TRNAU1AP, TRPM4, TSG101, TSLIG3A, TSLIG3B, TSPYL1, TSPYL2, TSR1, TTK, TUBA1B, TUBA1C, TUBA3D, TUBA4A, TUBB, TUBB2A, TUBB2B, TUBB4A, TUBB4B, TUBB6, TUBB8, TUFM, TWF1, TWF2, TXN, TXNDC5, U2AF1, U2AF2, U2SURP, UACA, UBA1, UBAP2L, UBTD1, UBTF, UFD1, UIMC1, ULBP2, UNC45A, UPF1, UPF2, UPF3B, USP10, USP39, USP5, USP7, UTP14A, UTP15, UTP3, UTRN, VAMP2, VANGL1, VAPA, VAPB, VCL, VCP, VDAC1, VDAC2, VIM, VIRMA, VPS28, VTA1, WBP11, WDR1, WDR26, WDR3, WDR36, WDR43, WDR55, WDR6, WDR82, WFS1, WRAP53, WTAP, XAB2, XPO1, XPOT, XPR1, XRCC1, XRCC5, XRCC6, XRN1, XRN2, XTBD1, YBX1, YBX3, YES1, YIPF5, YLPM1, YTHDC1, YTHDC2, YTHDF1, YTHDF2, YTHDF3, YWHAB, YWHAE, YWHAG, YWHAH, YWHAQ, YWHAZ, YY2, ZBTB21, ZBTB43, ZC2HC1A, ZC3H11A, ZC3H13, ZC3H14, ZC3H15, ZC3H18, ZC3H4, ZC3H7A, ZC3H8, ZC3HAV1, ZCCHC14, ZCCHC17, ZCCHC3, ZCCHC8, ZCRB1, ZDHHC5, ZFC3H1, ZFPL1, ZFR, ZFYVE9, ZKSCAN4, ZMPSTE24, ZMYM1, ZNF106, ZNF121, ZNF207, ZNF24, ZNF318, ZNF326, ZNF346, ZNF428, ZNF445, ZNF48, ZNF512, ZNF598, ZNF609, ZNF629, ZNF638, ZNF768, ZNF830, ZRANB2, ZUP1
